Paper: PMC12694011
Source: Rummagene, which extracts columns of genes from supplementary tables. Genes are given as human symbols even where the study used another organism, and not in the table's order.

Column: MINF-44-e70013-s001.pdf-3-Parameter
Genes (5): CYP2C19 CYP2D6 CYP1A2 CYP2C9 CYP3A4
